Gene lists read by software from the paper's tables and supplementary files (Rummagene). Names were converted to human gene symbols, whatever the organism studied; row order is not kept.

Genes (463): PARP14, MSMO1, PMS1, ATP13A3, ZW10, MEAF6, CDKN3, C2orf69, WDR18, CD36, FBXO48, FERMT2, ASCL5, PLA1A, TXNDC16, C5orf47, IGF1R, UBN1, DOCK2, SPDL1, ANO4, TRA2A, CCDC126, GARS1, MBD3, CA2, CNIH1, ASPRV1, ACAP2, PCLO, PML, CYP19A1, SDR16C5, FAM221A, GLIS3, MSX2, KISS1R, BZW1, ZNF462, LTO1, TGS1, RUBCN, PELI2, MBD1, CDK10, ASDURF, KIT, PLAG1, ASIC5, LIPC, NMRAL1, GRIA2, EPHA10, MRPS27, THSD4, UPP1, CCDC14, TEX9, SEPTIN12, FANCA, ADAMTS17, HGF, ZNF148, APLF, TNFRSF12A, KIAA1549L, CDIP1, FBXL13, POU6F2, MGRN1, ORMDL1, LRRC14B, ALDH1A2, TLE1, NAPEPLD, TCF12, WDR4, SYNJ1, TFRC, RMDN1, WDR72, HMOX2, EGR2, WASHC3, APOD, KREMEN2, MACROD2, SMIM23, LYN, KLF13, STRADB, TCP11L1, SENP5, RNF11, APC2, VPS9D1, TRIM24, ZDHHC19, SEMA5B, CATSPERT, KLHDC2, DNAH7, PRTG, SNIP1, TCF3, GRIN3B, SEC14L5, ENOSF1, NT5DC4, OLFM3, SEMA7A, UMPS, ARID3B, DBNDD1, ANKS3, GPR137C, NIF3L1, LRRC15, SLC49A4, FGD3, TTC14, RALYL, GNAT3, SPATA2L, GSR, BRD9, XKR4, RCL1, PTCD2, USP13, GPNMB, NAGPA, CDH4, PDE7A, FTO, PLPPR1, PDE9A, INSYN2B, KTN1, MEX3D, LRFN5, MMP16, PCYT1A, NKX2-5, SUN3, BICDL2, NOL4L, PAIP2, TNPO1, OSBPL9, KIAA0319L, ADAMTS20, AIRIM, NTN3, AKAP19, KCNH5, C1orf122, CYP11A1, POLR1B, MOS, NAP1L1, PDCL2, LPGAT1, NR6A1, SMU1, RASGEF1C, GNGT1, AK7, NCDN, DUSP22, FXR1, MFSD6, WDR89, PWWP3A, NSG2, FYTTD1, GNPNAT1, OGDH, SPRED1, CCDC39, HYCC2, NDUFB6, ERGIC1, PDIA5, ADAMTSL5, TCF25, CNGB3, PTPRD, MTF1, NID2, PSMC6, GMFB, MSTN, RUNX1, TMEM212, C2orf42, ZNRF2, CYP7B1, NCAPG, SLC12A8, ARMC10, GNL2, CPEB4, PKMYT1, GUCY1B1, MALSU1, FLYWCH2, ISLR2, MAGEL2, AHRR, PDGFC, IGF2BP3, COL5A2, C19orf25, PLD1, IRF4, MTFR1, MAP1B, TOX, CFAP298-TCP10L, PPIL3, TLX3, ISLR, CGRRF1, SAMD4A, NCBP2, DPH6, ERO1A, RPS20, SMIM18, FLACC1, CSTF3, TEX50, NDUFB3, VOPP1, PCSK4, SLC23A2, ZNF366, DRD1, NIN, DNAAF4, CLDN25, PCCA, DAZAP1, SEC22A, KLHL20, ZMYM4, AOX1, TPPP, QSER1, AP1AR, DEPDC7, TIFA, BMP4, RUNDC3B, RPL26L1, PHLDA1, CFLAR, TEDC2, LCORL, FLYWCH1, ZNF227, DRD2, TTC12, GNAI1, COX17, CKAP2L, GNPTAB, FGF19, APTX, FAM227B, UBL7, CPNE3, FGF4, RFX7, TBX19, HSPBAP1, PAK2, SLC25A40, CCDC184, LYSMD4, RPS15, METTL4, INPP5B, ILDR1, OSGEPL1, GALNT13, CPN2, HTR3A, TSLIG3B, GLYR1, CRHR2, GTF2E2, NMU, CYP4F3, MARCHF1, CREBRF, OSTN, AGO1, PPP2R5E, PYGO1, PYGL, TMA16, CENPP, ERI1, RANBP17, STX17, UBALD1, CCDC148, ORC2, CLDN6, CD86, SARAF, CNBD1, HTR3B, CPE, CASP10, COLEC12, PENK, R3HDM4, USP28, BDH1, IL1A, LRMDA, ANKAR, ALS2, PAPOLA, PGPEP1, NPC1L1, MDGA2, TFAP2E, CDCA8, GUCY1A1, OTUD7A, DNALI1, SMARCA2, TYMS, MCHR2, DEF8, SLC9C2, ARF6, STRA6, CCDC127, ARID3A, EMILIN2, C7orf57, ALDH1A1, FRMD6, KLHL2, TRIP13, TMEM9, CLK1, SATB2, ZNF235, NUP42, NPY1R, WDR75, CCNF, ROGDI, MKRN3, TMEM68, GREB1L, ADCY5, GAMT, ZC3H12A, NEMF, GOLGB1, MC1R, LPIN2, FOXQ1, NUDT16L1, LRRC25, SLC12A7, AQP9, CLUL1, WWOX, PDPK1, PROKR1, PLCL1, RPGRIP1L, MYLK, GP5, CASP8, PTGER2, SPIRE2, RALA, ADO, SMCHD1, NDN, RASGRP1, CYP4F8, STYX, EAF2, YRDC, CACNA1S, DNAJC19, CNTLN, TMEM259, CLOCK, EXOC3, NR4A2, PRSS22, HCFC1R1, DDHD1, NCOA2, DDX56, GPD2, NUDCD3, ERP44, CCDC33, IQCB1, PPL, NPY5R, C1orf185, MYOM1, SLC15A2, ZNF276, OLFML2A, CCDC141, TKTL2, TMED4, TJP1, VEGFC, KCNH7, FNDC3B, NRROS, IPPK, BICD2, FBXW11, SUCO, CSMD3, ACVR1, DRAM1, PCBP1, POPDC2, LANCL2, HIPK3, C16orf89, PAPPA2, GMNC, SND1, MANEAL, AKR1D1, PLCZ1, SFT2D2, NEMP2, PRSS27, ALPK1, CLDN9, SLC4A4, GALK2, WWP1, SLC51A, RSPO1, CDK15, CA3, THOC6, TMEM192, LRRC4, PDCD6, ADPRH, EXOC2, YES1
Column: Table_1.xlsx-Supplementary_Table_7-Unnamed_9

Paper: PMC13623893
